Paper: PMC9816303
Source: Rummagene, which extracts columns of genes from supplementary tables. Genes are given as human symbols even where the study used another organism, and not in the table's order.

Column: 41368_2022_Article_208.nxml--Gene
Caption: diseases can also co-occur with tooth number abnormalities in patients with some syndromes (Fig. **4**)  Syndromes with supernumerary teeth phenotypesRUNX2APCNHSBCL6MIDLINE 1ROR2CREBBPTRPS1FAM20AIKBKGIL11RAFGFR2COL3A1PLODEVC, EVC2GLAUnknownPTPN11OFD1RECQL4SOX2
Genes (18): IKBKG, IL11RA, CREBBP, FGFR2, FAM20A, RECQL4, OFD1, PTPN11, RUNX2, ROR2, SOX2, TRPS1, BCL6, APC, PLOD1, GLA, NHS, COL3A1
